Paper: PMC7933783 (part 2 of 2)
Gene lists read by software from the paper's tables and supplementary files (Rummagene). Names were converted to human gene symbols, whatever the organism studied; row order is not kept.

Column: mmc4.xlsx-TableS-3-Unnamed_3
Caption: Multimedia component 4
Genes (1521): FSTL1, ICAM3, ICOSLG, PSMB7, SPARC, EFCAB14, IL6ST, NUCB2, HSPE1, FNDC4, DBI, ROBO4, CREG1, CAPNS1, VCAN, NECTIN1, FLNC, EPHB2, LDHA, FABP3, IGFALS, FHIT, CD160, ATP5PD, VDAC2, CLU, GDI2, COL1A2, EPHA2, AKR7A2, DNASE2, SOD1, HSP90AA1, B4GAT1, SPARCL1, LCP1, ARHGDIA, TOM1L2, PHPT1, SNRPD3, PGLS, RANBP1, FAH, COL5A2, ERMAP, CTSC, TPP1, GAA, PSORS1C2, GRN, HPD, DDR1, SDK1, RNF167, SLIT1, CANT1, ACAN, C7, SIAE, COL6A3, F11R, GNAI2, NECTIN4, ENOPH1, LAMP3, CD7, HEXB, COL7A1, PTPN13, CA4, DDR2, PAPLN, KIRREL1, SMIM24, ANPEP, PTPA, GMPR2, CLEC14A, TNXB, ITIH1, ART3, IST1, TINAGL1, LRP2, CYSTM1, UPK3A, GRHPR, PLAU, SERPINA6, PROM1, AMY2A, SLC10A5, BTD, APLP1, PEBP1, ALPL, NAPSA, PGM2, ARMH4, MEGF9, ASPNAT, NUCB1, ASGR1, CILP2, PLBD2, CRTAC1, PRXL2B, MTAP, SERPINI1, CD81, CAP1, TPM3, GUCA2A, ECHS1, CAPN7, IL18BP, TPI1, PLA2G15, HSPA8, ACAT1, GAS6, MELTF, PHGDH, PTGDS, SIRPB2, GNA11, SH3GLB1, ADGRB2, VDAC1, TYRO3, AMBP, IMPA1, RAB7A, FGB, YWHAB, PI3, SERPINA4, TIMP2, CDH1, F9, CR1, LMAN2, SNCG, PDIA6, NOTCH2, SGSH, ATP6AP1, SPINT2, CD300LG, PCDHGC3, LFNG, PSMA5, PCK1, DSTN, NAP1L4, ACADM, UBE2L3, BIRC6, ASAH1, PEF1, HSPA4, PDIA3, EEF2, PCDHB8, FAM151A, AKR1A1, MIF, HSPB1, MUC20, RNASE1, PLS1, MVP, CALR, MME, TMEM25, THAP4, GPNMB, FXYD2, SHISA4, B3GNT2, GLMP, FGGY, PKLR, CDH8, CRYL1, CFD, SULF2, PPP1R8, CAND1, KLK11, ADAMTSL3, GLRX, FGF9, GALNT18, EPCAM, MYDGF, NCR3LG1, PRKAR2A, AZGP1, HBA1, SLC3A1, NAXE, CALB1, SLC39A14, BHMT, ITIH5, LGALS3BP, ITM2B, NEU1, ANGPTL2, CHGB, XPNPEP1, ITGB1, MAN1B1, EPHA7, TTYH3, CLUL1, NPTX2, GPT, ADIPOQ, NPTXR, TMED9, GSS, AKR7A3, ACP2, TNFRSF12A, NAGA, VPS28, SCNN1A, CRYM, GDF7, RNH1, TCN2, EGF, VNN1, HTRA1, RAC1, PRG4, PGLYRP1, RFNG, ENPP3, VSIR, LCAT, LRRN4, PRND, CACNA2D1, ADIRF, HAVCR2, GP5, OXSR1, PCSK1N, ALDH6A1, LRP3, DPP3, AHCY, NES, SNX18, DLST, TNFRSF1B, AHSG, CDK5RAP2, TM7SF3, RAD23B, HP, ARPC4, CFB, CSPG4, GALE, VIL1, CCN5, PLXDC2, ITFG1, HINT1, MEGF8, SHISA2, PSCA, SEMG2, NRCAM, NHERF1, DDAH2, BBOX1, B4GALT5, DKK3, HSP90B1, COL14A1, INHBC, CNTN1, FSTL3, MERTK, CUBN, APOD, RNF149, IGFBP4, AGRN, FCGR3B, TLN1, RABGGTA, C1RL, FLRT3, PSMC2, PIGR, CST3, ALDOB, ADAMDEC1, RTN4RL2, AMY2B, PCOLCE, CTSH, ANXA11, ADAMTSL4, SDF4, VSTM1, EDAR, CD2AP, BAMBI, PRSS8, SEL1L, PSMA2, GBA1, GCHFR, PRCP, CYB5A, TAGLN2, RAP1B, NEDD8, HSPA5, CPAMD8, HNRNPK, MIA3, SDC2, AK1, MSR1, FTCD, LRP1, SPAG9, RHOA, ENO1, LAMP1, ACP1, FCGR2A, KREMEN1, ALDH2, ARSA, YIPF3, EPS8, A2M, TMEM59, RPS21, RRAS2, LRRC15, SLC12A3, KLK3, RIDA, CRB2, IFI30, MGAT5, TIMP1, SERPING1, ANXA3, SERPINC1, CTSL, BCAN, CD84, PAFAH1B1, CSRP1, EFNA1, CPQ, EIF5, S100A1, ENPP6, PTPRS, SHMT1, GLG1, EFEMP2, TWF1, ATP1B1, LASP1, FRRS1, MUC1, MUC13, STX3, CDH2, ATP6AP2, GP2, CAVIN1, GLOD4, PECAM1, EPHX2, ACVR1B, CREB3L2, FZD1, KLK1, GPC4, SERPINB12, BTLA, C1R, BOLA2, APCS, TKT, FABP1, DNER, YWHAQ, EFEMP1, EZR, TXNDC17, FASN, IL1R2, RNF13, COMP, BPNT1, ITIH2, HEPACAM, NECTIN2, APLP2, KL, SOD2, THBS4, PCDH1, ISOC1, HSPA13, CPXM1, GUSB, FBP1, CCT3, IDS, CPD, MTHFD1, SERPINA3, PCDHA3, TKFC, RTN4R, RNASET2, ADAM22, PPP1R7, ATP5F1D, ADAM8, EFNA4, VWA1, IQGAP1, SERPINF1, HAGH, CD320, CMPK1, RELT, ASGR2, AGRP, ANXA6, CPNE8, COTL1, HLA-DMB, L1CAM, GSTT1, PENK, SLC26A11, COL6A1, C1orf56, PDGFB, PAPPA2, CD33, LRG1, PTTG1IP, OMD, ADH5, KIAA1549, S100A4, RECK, IGFBP6, C3AR1, ADAMTS16, FLRT2, PCMT1, SPINT1, ENPP5, PEPD, PCDHGB5, SLC38A10, ASS1, SCARA5, C4A, HTRA3, RNASE2, TEX12, MUC5B, RBP5, PVR, APOA1, FGFBP2, ICAM2, IFNAR2, VWA7, SNCA, A2ML1, BPNT2, LGMN, TGM3, FLOT2, UPK2, APOH, FUCA1, RPE, HEG1, PTPRG, FOLR1, GC, ADAM9, SDC4, UBQLN1, PDGFC, HADHA, LNPEP, SCGB1A1, SUSD5, MRC1, TEX101, CD163, CTSA, CPZ, GSR, MAGED2, FGFR2, NIT2, HBB, FBLN2, CNP, CHL1, CDC5L, NPM1, MAN1C1, FMOD, ACE, ADGRG6, SELL, PGF, PFDN4, EMILIN2, LTA4H, HYOU1, FCN2, UMOD, GALM, STAB2, PPM1L, SMO, HMCN1, HAMP, GPRC5C, ARPC2, GLB1, ATRN, AGER, IGFBP3, ADAM10, SPINK5, LGALS7, TTR, TMEM198, PPL, HDHD2, OTUB1, KIAA0319L, LAMB2, LILRB4, CPM, XYLT1, SPP2, GAMT, CAST, SUSD2, EFNB1, NGFR, CLEC3B, PRDX3, CD14, TACSTD2, MEGF6, NECTIN3, CFH, CD99, VPS4A, NIT1, KCNE5, GLO1, MEP1A, PEBP4, TOM1, PCDHA12, VCP, TF, ATP5F1B, CA1, PKM, IGLON5, HLA-A, HNMT, GALK1, CST6, ISM2, KRT18, UBA1, FBLN5, TNFRSF10C, HADH, GM2A, QSOX1, C5orf15, YWHAE, MGAM, HGFAC, VTN, FAM20C, EPDR1, SLITRK1, PITPNA, ENOSF1, IGF2, ACE2, ALPI, MINPP1, SFRP1, CADM2, GINM1, EPHB6, KCP, SPOCK1, PTMA, CSE1L, PIP, OLR1, ITGAV, SPP1, LRP11, ACAA2, CD177, CRNN, ORM2, CFHR1, FCGR3A, C6, IL1R1, LSAMP, ATP6V1B1, ADGRF5, RAB10, GALNT2, PTGR1, GSN, RNPEP, CDHR2, COL18A1, TINAG, TFF2, TYMP, PLXDC1, UCHL1, SHISA6, CA12, CXCL16, KIR2DL3, BKGD, IDH1, CLTC, ECH1, C1QBP, IGSF8, TOR1AIP2, SLC20A2, FURIN, EHD4, AXL, CSTA, PCDHB3, MANBA, CD300E, FBLN1, VIM, SLC44A4, HSBP1, TK2, PACSIN2, CLEC4G, CMBL, PSMB6, PLS3, CLIC1, LAMB1, LAYN, TWSG1, RICTOR, PI16, IGSF11, LILRB1, TGFBR3, MYH11, MEPE, SLC3A2, SERPIND1, S100A11, PGLYRP2, KIF12, PSMA1, ORM1, EIF6, PDXK, LCN2, CRK, RHCG, PLD3, SEMG1, CPE, SERPINA7, MASP2, KIT, CCT2, SERPINF2, CRISP3, UNC5C, TBCA, CD9, CAPZB, PGK1, ENPEP, EPHB3, IGFLR1, LYPD1, PVALB, IL1RN, NID2, NRP1, EHD1, FBP2, LGALS3, NPY, MSMB, HPX, PAM, AQP1, CTSO, FBLN7, CD27, TNC, CNTFR, F2, FIS1, POMC, ANGPTL1, DEFB1, ARPC5, MAT2B, C4B, HSPG2, ENPP4, BSG, AKR1C3, AMPH, MIOX, SERPINB1, PLPBP, GOT1, PSMA4, DCXR, EPS8L1, ANXA5, SCIN, TNFRSF1A, COL15A1, HMCN2, ACTR2, MMP9, CD300LF, TNFRSF14, CRLF1, SEMA7A, EIF4EBP2, LDHB, CD58, SCRN2, STXBP2, CXCL12, CRIM1, B3GALNT1, DSG1, HPN, ANXA1, JAG1, GPD1L, LDLR, PARK7, TRHDE, ESAM, ATP6V0D1, GSTP1, SPINK1, PPP2R1A, SEMA5A, SCARB2, A1BG, KHK, AGMAT, JCHAIN, MCAM, PDCD6, EPB41L3, TTN, WDR1, CADM4, RAB14, PXDN, COPB2, CDH19, CEACAM8, LAP3, PRADC1, PLAUR, COCH, MLEC, PGPEP1, CREB3L3, LRRC25, PODXL2, C9, EMILIN1, LAMC1, PODXL, DDC, WNK1, ACVR1, LYZ, DSG2, PSAT1, BCAM, PCDHGB7, FREM2, CLMP, EFNA5, COX5A, PCDHGC5, PFKL, CRYAB, PTMS, CDH5, ATXN2L, FCGBP, NENF, MICAL2, TGOLN2, STC1, VASP, ANTXR1, ACY3, PITPNB, FCAMR, POMGNT1, SMPDL3B, CARHSP1, QPCT, NDRG1, MUCL1, WFDC2, HYAL1, SORD, PSMC4, DPP4, ST14, DCN, ROR1, PLG, PCDH18, AFM, RARRES1, MANSC1, TNFRSF11A, TMEM132A, SIRPA, DCHS1, SCRN1, ALDH9A1, PDCD6IP, PPIB, BGN, DNASE1L1, ACP3, NTRK2, TXN2, PGRMC1, NCAM1, PRDX5, PCDH19, PGM1, GDF15, CD300A, NUDT5, CD46, PCDHA9, CLEC5A, CNDP2, TPD52, SLC1A1, LHPP, MAN2B1, IL2RB, ASL, PSME2, SF3B4, DPP7, MASP1, EPHA1, EPHA4, B3GNT8, CP, SNED1, EPHA10, STX7, FLOT1, PPIA, ADGRG1, ALDH1L1, MARCKS, STOM, PCBD1, DPT, SIRPB1, LGALS2, SLC8A1, CFI, ALDOA, CTBS, PPT1, ACO1, ZG16B, ANG, RBKS, QPRT, MRC2, NRP2, CHMP4B, CANX, F12, EDN3, SIGLEC1, ATRAID, GPRC5B, APRT, UGDH, ADAMTSL2, PRNP, CDH15, TREM2, HDAC6, B2M, USP5, SOD3, ARRDC1, GPX4, PSME1, C5, ITGA7, AHNAK, SEMA4A, ISLR, ABCB1, TREH, CDC42, PPA1, LTF, CDH16, LAIR2, CNDP1, CCN1, RDX, GDA, CTSD, PCDHB5, SCN1B, MAN2A1, LEAP2, SLITRK3, ICAM1, HEXA, PRG2, VTCN1, GPRC5A, NEGR1, ITLN1, BPIFB1, NT5C, INAFM1, PRSS23, CAPG, OGFOD3, COL12A1, HRC, IGFBP7, CDH17, MPST, HBD, CUTA, LY6D, JAML, CASP14, CLCA4, MMP2, NUBP2, PIK3IP1, PALM, GSTM2, CPPED1, B4GALT1, FGG, TFF1, SPPL2A, AARS1, PLEC, CLEC7A, NHLRC3, FDX1, CAT, PRDX2, IDUA, CD209, NUCLEOLIN, S100A9, PRDX6, IL7R, MOCS2, LILRA5, AHSA1, FN1, YBX3, VPS37C, FAM3C, MDH1, EIF4H, TXN, GNG12, LBP, SLC36A2, RNASE6, NID1, CDH6, GNPDA1, VWF, PTPRD, ATP6V1B2, APOM, DLK2, FZD6, LTBP1, P4HB, APEH, GAS1, ANXA7, COLEC12, CD44, BDH2, CENPE, ULBP3, CAB39, GP6, SHBG, PTGES3, AMY1A, S100A6, TMED7, PCDHA4, GSTO1, ACTN4, CD74, LILRB5, CHGA, C6orf120, DDAH1, IL13RA1, CHODL, PTPRF, BANF1, AGT, TMEM9, PVRIG, VCL, ALDH7A1, BST2, BLVRB, HGD, ATP5F1A, PALS1, OAF, GPD1, GAPDH, CA2, SDC1, NRXN3, HEBP2, GGH, PFN1, HEPACAM2, PTK7, VAT1, MMRN2, PNPO, LRRN1, APOA5, STAB1, SUGT1, ESD, CTSS, GCNT2, SERPINB3, OSCAR, DAG1, LYPLA2, TTC38, SDCBP, NEO1, SMPDL3A, CD248, HK3, RCN3, TMPRSS2, NOTCH1, DNPH1, ATP6V1G1, MIEN1, TSTD1, CHMP1B, FZD8, SERPINA1, CDHR5, RAB27B, FAT2, PCDH9, PHYHD1, KNG1, COMT, FLT4, NCSTN, GPX3, FUCA2, BTNL3, SLC12A1, CALD1, CAPZA2, CTSB, FAM171A1, F11, GOLM1, MFAP4, GFRA1, RETN, GPR180, SLPI, GNS, PSMD14, OGN, COL2A1, THBD, HAAO, CLN5, COL5A3, TSN, PCOLCE2, TFF3, PAXX, NTM, PROM2, PDCD1LG2, OPCML, SLC2A5, TCP1, PBLD, LCN1, ATOX1, PTPRJ, THBS2, MYH9, AOX1, NPTN, CD200, CRYZ, NCAM2, OSBP, CAPZA1, CCT8, DPYS, LMNA, GANAB, RBP4, MYLK, VSIG4, BIN1, IGL, HLA-DRB1, NAAA, CCT5, VMO1, COL4A2, DBNL, FAM3B, EXOC2, GNAS, FTL, GSTM3, FAM174A, GGCT, SERPINA5, FKBP4, GCSH, GLA, AIF1L, JAM3, CLTRN, LAMP2, GALC, LRRC19, DCTN3, C16orf89, ABHD14B, FGL2, LUM, BPIFB2, HSPD1, AKR1B1, PCDH12, MTPN, KPNB1, CDH11, ATP6V1A, OLFM4, UBQLN2, FNBP1L, ANXA4, PDGFRA, FAM234A, IL10RB, TPD52L2, LYVE1, MADCAM1, AMN, VASN, MXRA8, BID, PEX19, HSP90AB1, EPS8L2, COL6A2, SMPD1, CFL2, CADM1, PSMA3, GPC3, CSTB, NQO2, AQP2, ATP6V1H, SH3BGRL, QDPR, ITIH4, ACY1, ARHGDIB, PLXNB2, TMED4, BASP1, MYO6, BST1, PROCR, FLNA, ACTR3, ERAP1, ARHGEF10L, PROS1, SKP1, VPS4B, SLC10A3, RPLP2, TARDBP, SPRR3, PNP, CDH3, CD276, APP, CALML5, EPPK1, SERPINB6, FGFR1, RARRES2, LAMA4, PPT2, LTBP2, CCT7, SORT1, PFN2, POLR2H, ADM, PCYOX1, GGT5, FAT4, RNASE4, GPC1, PDGFRB, BHMT2, MSLN, CTSZ, APOC3, CPN2, GUCA2B, PSMB4, NPR3, KALRN, HRG, HS6ST2, CETP, PGAM1, CHMP5, TXNDC5, SORCS2, SLC26A4, VGF, DEFA6, AOC1, WASL, LAMA5, PCDHB13, CD109, CADM3, DHX9, IGF2R, FLNB, RGN, LYPD3, ADGRL2, DPEP1, FBN1, GDPD3, PTPRN, CD5L, IL2RG, SPESP1, CKB, CHMP2A, PTGR2, MBTPS1, MZB1, SSC5D, CSF1R, VPS37B, TPT1, UBE2N, CPB2, MMP7, SFN, GAL3ST1, GGT6, CTTN, PSAP, TOM1L1, CFL1, PROZ, CCT4, PCDHB15, ECM1, IGFBP2, ALDH1A1, SHISA5, GPI, SELENBP1, IDH2, NUTF2, CCDC126, TNR, FKBP1A, RAB1B, NPR1, TSPAN1, PTPRK, COX6B1, CSDE1, PROC, MDH2, MAN2A2, MSN, PLA2R1, SEZ6L2, TGFBR1, IGFBP5, ACVR2B, ATP6V1C1, S100A8, FABP5, ALCAM, PRAP1, APOE, NAPRT, HSPA9, RASSF1, C3, COL28A1, REG1A, ARSB, GDF10, SFRP4, LGALS1, INSRR, HELZ2, GOT2, NAGLU, PTER, FZD4, GDI1, HAVCR1, MXRA5, SMS, SLC39A4, LY6H, VTA1, C8B, APOA4, EFHD1, HBM, NUDT1, CD55, GALNS, SORL1, CD99L2, NFASC, CLIC4, LPA, DSC2, BAIAP2L1, MMP16, TCTN3, CLSTN1, GNB1, LAIR1, FAM114A1, ERN1, MVB12A, MPZL1, YWHAG, ARSF, CPVL, SECTM1, NPL, CDH13, ABI3BP, GNB2, ADAMTS1, DMBT1, PI15, NSFL1C, VBP1, CD40, SCGB3A1, MAN2B2, FGA, GGACT, C1QTNF5, CILP, CST4, PSMB2, TACC2, NHLRC2, EPHB4, SLURP1, BROX, CSF1, KLK2, CXADR, XPNPEP2, ENDOD1, RBBP9, CD59, MMRN1, PTPRM, ENPP2, PGD, ADGRL1, CPNE3, COL1A1, VCAM1, SPOCK2, LIFR, F5, EVPL, RHOC, PRDX1, SH3BGRL3, LTBP4, NPC2, SCPEP1, CLN3, ABHD14A, MAMDC2, CALCA, HPCAL1, CBR1, MMP15, PODN, C1orf116, MYL6, PRKCSH, CCT6A, ASRGL1, YWHAZ, IMPA2, ACTR1A, ARPC5L, ROR2, MAN1A1, DNASE1, CEL, IL4R, CDHR1, SMIM22, FSTL4, NRXN1, MYO1C, ALAD, SCUBE2, THY1, MATN4, TSG101, CLNS1A

Column: mmc5.xlsx-TableS-4-Unnamed_2
Caption: Multimedia component 5
Genes (176): F11R, MME, CTSB, FOLR1, TF, SPINT2, PROZ, SOD1, SCIN, CD99L2, CDH11, PPIC, AQP1, GSTA2, BHMT, SCRN2, LTBP4, IGSF8, PCSK1N, C4A, CADM4, EGF, BASP1, DEFB1, DPP4, ROBO4, SULF2, APOA4, DNASE2, SERPIND1, CREB3L3, MASP2, CD248, GAS1, CUBN, APOD, IGF2, FABP1, LDHB, C6orf120, DPEP1, MIEN1, PGRMC1, MAN1A1, COL15A1, ARHGDIA, LTBP1, PI16, SPINT1, LASP1, ENDOD1, SPP1, NHERF1, SERPINA6, COL4A2, BOLA2, RBP4, LRP1, NECTIN2, APOC3, EZR, VTN, VAT1, YBX3, MARCKS, C5orf15, NEU1, NECTIN3, FABP3, FBN1, AMBP, H1-5, APOE, MGAM, SH3BGRL3, NSFL1C, CD9, SOD3, CDH13, HPX, THY1, IFT25, NAGLU, BTD, CD55, VAMP2, EPHA7, AGA, IL6ST, MARCKSL1, ICOSLG, GNS, CTBS, SHISA5, HSPG2, CALR, GCHFR, VASN, PGLYRP2, LTBP2, REG1A, NUDT1, SERPINA5, GPRC5B, HMCN1, GP6, AMY2A, PRSS8, SERPINA7, NUTF2, SMIM24, CP, ITGA7, SLURP2, UBA52, LMAN2, CHGB, CPE, CD27, PIP, GAA, SDC1, B2M, MSN, ATAD2, SPARCL1, SECTM1, LYPD2, IGLL1, MADCAM1, MMP7, PARK7, CILP2, VCAM1, LRP2, CLIC1, XYLT1, PENK, ACTG1, OLR1, PLIN3, THBS4, CHL1, HSP90B1, ATRN, MXRA8, CD59, PSAP, SERPING1, GPRC5C, AXL, UCHL3, COL6A3, AMY1A, SDCBP, IL18BP, HRC, CNDP2, GOLIM4, KIRREL1, PGLS, BROX, COMP, PCDHGC3, CSPG4, TTR, CD44, GRN, MYDGF, DDR2, C3, GPRC5A, HAVCR2, IGFBP7, COL1A1, APOA1

Column: mmc3.xlsx-TableS-2-Unnamed_3
Caption: Multimedia component 3
Genes (1275): FZD8, PDZK1IP1, CADM3, COLEC12, ACAN, CLINT1, TPT1, DDAH1, CZIB, PDIA3, CXCL16, PGAM1, CALD1, OAF, CD81, HSPA8, FGG, HBEGF, RELT, C3, HLA-DPB1, TNC, ACP3, ALDH1L1, FKBP1A, SPAG1, VCL, EDAR, GANAB, EPHA7, BCAM, ARHGEF10L, ACTB, TBCA, DKK3, APOA1, NECTIN3, ACY3, TAGLN2, CALB1, FAT4, HNRNPUL2, MME, CIC, SEZ6L2, IL6ST, TF, SCARF2, AHNAK, SNRPA, GALK1, ISM2, YWHAQ, GAPDH, COCH, SLC3A1, DSG2, CRK, VASN, PBLD, PRDX2, SPP1, CEACAM8, ASAH1, PPT1, SDC1, TSTD1, PAM, CD200, GNPTG, CD55, IVL, RANBP1, FABP2, MXRA5, GUCA2A, RNF213, JSRP1, TMED4, PGM1, CDC42, CTSA, CFB, PROM1, EFNB1, FLNB, APOD, SPINK1, TXNDC5, HTRA3, CANT1, ACE2, PPP6R3, GRHPR, ALDH1A1, IL6R, C1orf56, TOMM22, APOA2, BTBD17, CRYAB, EFEMP2, DLST, GSN, GPX3, MYL6, B3GNT2, VWA1, NGFR, S100A14, TFF2, LAMA4, CDHR2, LGMN, MSMB, LGALS3, XRCC6, MSN, PDLIM5, MIA3, PUDP, SIAE, EPCAM, ANXA5, TUBB, LAIR1, CA1, LSR, S100A9, FLNA, SNAP23, RRAS, ICOSLG, ABCB9, FKBP5, ALDOB, SCG5, MYH2, NAGA, MUC6, MAN2A1, SCRN2, CDH15, WIPF2, MGAM, MYH6, HSPD1, TNFRSF12A, ENO1, SOD3, MLN, WIPF1, TMX1, ZFP91, ADAMTSL5, RPL4, TNFRSF1B, H1-2, CAT, IL4R, SCAPER, CNTN1, GPA33, DDAH2, RPL18, LMAN2, PHPT1, LYZ, PPBP, HNRNPF, TMSB4X, PTMA, NTRK2, SFTPB, RPLP2, KHK, PENK, SERPINC1, BGN, LRG1, BAMBI, CA2, SPRR3, CYRIB, EFNA5, LYPD2, ADH5, B4GALT1, NPR3, AZGP1, BTNL9, FCGBP, AMY1A, SDC4, MB, SPAG9, ANTXR1, NONO, CEL, PPL, CRYL1, VCAN, RDX, CMBL, PCDH12, LMBRD1, ART3, THBD, MAN2B2, C4A, PRDX6, SCARB2, RASA2, YWHAZ, PLS3, LTF, H1-5, FABP1, CETP, PLXDC1, ZP3, GINM1, APOF, CSPG5, CD300LG, SERPINA6, TGFBR1, PSMD4, SORD, GULP1, SLURP1, CDX2, ABRACL, CADM2, PTMS, MYL3, HSPA9, ANPEP, MYH9, USF3, MEGF8, HGD, PGK1, SLC6A19, PSMA2, IPO5, PNP, PRAP1, CNDP2, EPS8, MOCS2, SERPINA1, PSMA5, CAPNS1, ACTBL2, CAPZB, ABI3BP, CLEC4G, ALYREF, KL, PRG2, TOR1AIP1, NEU1, FAM234A, CTSD, H1-4, CILP, LTBP4, ALAD, LARP1, NEGR1, HSPG2, SPINT2, A2M, PSAP, ATP6V1A, CHMP2A, AHNAK2, IQGAP1, FDX1, PRCP, CD7, MIOX, HBA1, MELTF, COL5A3, NSFL1C, AGA, PCOLCE, PIK3IP1, FREM2, NDRG1, PRR4, FABP4, HACD3, FUCA2, SLITRK1, NHLRC3, GSTP1, DCHS1, STOM, CAPRIN1, AREG, TARDBP, RCSD1, H3C15, COL4A2, ASGR2, PICALM, VSTM2A, SLC3A2, CHMP5, PYCARD, AXL, ADAM9, RAB10, SMIM24, FCGR2A, PRSS3, CX3CL1, HSD17B1, SLC44A4, DPP3, CAPG, NUCKS1, CDH2, TMEM256, ZRANB2, EHD4, LDHB, ARPP19, UMOD, ATP6V1H, ANXA1, MCM3, COL28A1, BSG, GPRC5A, CSF1, A2ML1, LBP, CLC, XYLT1, CD276, LPL, EPHA4, SART3, OPCML, WDR1, MEP1A, FBLN2, CXADR, DPYS, ASGR1, SERPINF2, THBS1, CDV3, CAPN7, MDH2, RARRES2, ALDOA, YBX3, ACO1, HYAL1, SPINT1, APLP2, HDGF, PDE3A, IGFBP2, NAPRT, CBR1, LTBP2, ADAMTS1, NEDD8, CGREF1, PDGFRB, HPX, UGP2, SMPDL3A, SYNCRIP, MLEC, AGRN, PDXDC1, EGF, CDH11, COL6A3, CHL1, GC, LMO7, DFFA, CFH, CNTFR, FLRT2, OXSR1, CADM1, ADGRF5, THBS4, SERPINB3, PTPRG, MUC13, SCPEP1, ENPP6, GUSB, GDA, APOB, GLRX, GLTP, HINT1, HNRNPA3, VPS4B, ANP32A, CYB5B, DYNC1H1, PLAUR, ATP6AP1, MADCAM1, ARHGDIB, QPRT, NOLC1, A1BG, CHMP1B, ENSA, YWHAE, L1CAM, PLAU, CTSO, EZR, LCN1, NACA, CSF1R, STXBP2, DBI, TNR, APOE, UBE2K, ZFHX2, MPZL1, GPI, STIP1, GGT6, ADAMTSL2, YIPF2, RAVER1, ARHGEF18, HSP90AA1, ADGRG1, PTPN12, LCN15, CD59, FAM114A1, ARSF, MASP2, PODXL, LY6D, NAGLU, FURIN, AHCY, NBR1, SAA2, CHODL, SELENBP1, TPD52L2, VTCN1, HSPA5, APOC3, CORO1A, NAXE, VCP, GGH, VGF, CD2AP, SMIM22, AGT, LSP1, WASL, CST3, ACP2, QPCT, SMARCA5, PLXNB2, PVR, VSTM1, INHBA, IL2RA, PIGR, BABAM1, SERPINA4, VAMP2, EFEMP1, GLG1, ADAMTSL4, IGFBP5, FSTL1, CPQ, EIF3B, SERPING1, RPL17, IFT56, LAMB2, APP, FAH, RTN4, SGSH, SDF4, CD248, RHCG, PCSK1N, SERPINI1, HMCN1, KIF2A, SLTM, APEH, TPP1, PAK2, CA12, AQP2, PKLR, ARK2N, CLEC14A, SCEL, PDCD6, NOP58, ITM2B, OGFR, HNRNPK, IL1R2, SORL1, DPP7, PACSIN2, S100Z, ASS1, DDC, RUVBL2, PPP2R1A, CD84, F2, GPR21, SLCO4C1, C4B, TLR2, PRSS8, NUCB1, SOD2, CANX, COTL1, FTSJ3, MVB12A, CECR2, SCUBE2, AGER, GOLGA3, NASP, S100A1, SHISA5, AMY2A, CTSZ, ACVR1, BROX, LILRA5, KHSRP, LUM, PCDH1, ZG16B, MMP7, QSOX1, MYRF, NDRG2, DDX17, CAP1, GPC1, EPHB3, TADA1, ST8SIA4, ATOX1, YIPF3, CDH13, H4C1, TKT, BRIX1, G3BP1, PCNP, DDR1, GCSH, UFM1, SIRPA, CHMP2B, RBM12B, SPOCK1, COL3A1, GDI2, GCHFR, ALDH6A1, P4HB, APCS, CCT4, HYOU1, REG1A, S100A11, SCAMP3, ERI3, SUSD5, PGRMC2, PPIA, C7, CHGB, TKFC, HNRNPH1, CAMK1D, CALML3, GOLM1, SF3B2, FBP1, SOD1, BKGD, RNASE2, C6orf120, VMO1, DDR2, CD40, F12, JAM3, SDK1, PCDHGC3, PEPD, PLEC, SNX5, IDH1, ICAM1, UCHL1, SUSD2, PLXND1, SLC8A1, SHBG, ANXA7, ATP5F1D, GMFB, UPK2, PFDN4, CTSB, SCIN, HNRNPD, ORM2, TXNDC17, SH3BP1, LRP3, ENOPH1, EPHB6, FGB, ARFIP1, HAMP, NUTF2, CREB3L3, IST1, LIPA, CUBN, CLUL1, IGF2, GALNS, AMN, HS6ST2, C16orf54, NIBAN2, CD320, GFRA1, LDB3, PEBP1, APLP1, TGOLN2, BTD, TWSG1, LILRB1, CLU, IGFBP3, S100A12, CAVIN1, GAA, GCAT, HCFC1, PHLPP1, SLC12A1, GOT1, CP, SAFB, LRP2, TMED1, B4GAT1, SERPINB5, LDHA, TNFRSF14, AFM, EIF4E, SLC36A2, CFI, ENPEP, TGFBR3, LTBP3, FTCD, MCAM, SULF2, PI16, OSCAR, PPA1, GDI1, FNTA, SPOCK2, PLXDC2, NAPSA, FN1, GP6, GPRC5B, EPHA10, EPDR1, KLK3, GLB1, TIMP2, TPD52, MINPP1, MUC20, QDPR, PSME1, AKR1B1, PDLIM2, EFCAB14, NECTIN2, GGCT, FABP6, IGSF8, CTSC, TLN1, SHMT1, HNRNPH3, DPEP1, LAMB1, AHSG, DSC2, WFDC2, GALC, SERPINA3, PFN1, RNASET2, RANBP3, CUTA, FAM3B, SECTM1, CSTB, IFT25, ANGPTL2, PLA2G15, OSBP, RGMA, KLK1, KDM1A, TNFRSF1A, GPD1, KRT18, S100A6, EWSR1, MAN1A1, ALDH7A1, RAD23A, RBP4, PRG4, CD14, GAS1, PLSCR1, SLC38A10, MAPK1IP1L, COL6A1, BASP1, PAPPA2, C16orf89, FABP5, GPC3, SIRPB1, PABPN1, MAP4, FCER2, PROZ, EIF4EBP1, SCGB1A1, AKR1A1, HSPB1, EHD1, ACAA2, F11R, MITD1, CDH3, BID, TPI1, LYVE1, CCT7, CD33, LAMP1, CCT3, APOBR, GSTO1, MPST, FGA, TYMP, DNASE2, CYSTM1, EPB41L3, LYPD3, ARHGAP1, MIF, SPINK5, EPPK1, CLEC7A, TRIM28, SPARCL1, NPHS2, CD99L2, LRP1, TFPI, EPHA2, GSR, SPTAN1, CRIP2, GLS, CREG1, PTGR1, VDAC1, LASP1, NSUN2, IL2RB, HEBP1, CPVL, LTA4H, DSTN, PVALB, NTM, IGFLR1, CKB, HLA-B, ECM1, LCN2, DCD, MAL2, PLSCR5, MYLK, CDH1, AQP4, GNAS, ITIH2, COL15A1, NID1, CD9, DPP4, ORM1, JCHAIN, LAP3, MYDGF, TMPRSS2, AMPH, PRDX5, GLA, PTPRJ, XPNPEP2, DAG1, GMFG, ALDH8A1, PCK1, PGLS, TYRO3, PEX19, YWHAG, PRRT3, COL6A2, SLC8A2, SYNPO2, TPRN, C8G, ARHGDIA, NID2, ITIH4, ANXA4, C9, CLPTM1, DSG1, CLCC1, NECTIN4, MYH7, FSHB, BIN2, MIEN1, CLEC10A, SFRP1, ACTG1, EPS8L2, SEL1L, SEMA5A, TFF3, GNS, C1RL, ADAMTS2, MANBA, SDCBP, GNB2, NT5C, CCN5, VIM, MMRN1, CADM4, ACTN1, C1orf116, FAM151A, FABP3, CPD, GDF15, PROM2, PDGFRA, BST1, SH3BGRL, PROCR, TMEM40, MVP, IPO9, SMPDL3B, ARSA, SEMG2, APOH, YBX1, FBLN1, RAB7A, RAB14, ENG, PKM, CAPZA1, BLVRB, RBP5, HNRNPR, CCDC43, RAB5C, AP2B1, CSTA, GNB1, LTBP1, APOA4, C3AR1, FOLR1, SNCG, ELOB, PGD, BANF1, CAPZA2, RPS3, TFG, CPZ, LFNG, TXNL1, ESAM, EPB41L2, CLEC3B, RBM14, ABCB11, LCP1, MANSC1, OLFM4, MTHFD1, C19orf81, CFD, HRG, EPB41, TNXB, ATP5F1A, FAM3C, PLIN3, CCAR2, MUC1, CNOT12, YWHAB, TMEM165, CASP14, RNF13, NPC2, BIN1, C5orf15, KNG1, DMBT1, NQO2, UCHL3, DCXR, TOMM70, NUDT1, LILRB4, RNF149, POMC, NELFB, F13A1, SERPINB1, REG1B, ALCAM, PTPRS, CPA1, TLK2, UBA1, ANXA6, FBN1, CLIC4, PTGDS, PRKCSH, FTH1, MAN1B1, NPTN, PDXK, TCOF1, ARPC2, RAD23B, BCL2L15, ABCB1, HBE1, NSRP1, SIRT2, LGALS3BP, TXN2, CD5L, SFN, TGM2, CHGA, VPS28, VNN1, FUCA1, CD300A, CCT6A, SMR3B, BCAN, FLNC, ENDOD1, CARHSP1, CALML5, PRB2, ATP6AP2, PTPRN, SERPINA10, HP, CLN5, CCT2, GPT, B2M, THY1, CSPG4, CD300E, PPT2, PLG, EPHB2, SELL, PSMD2, TMEM132A, CFL1, OGFOD3, CAST, MLPH, ABHD14B, PTPRD, VPS4A, BHMT2, SERPINF1, RIDA, NPM1, GAS6, TOPBP1, ADIRF, CYBRD1, CRKL, VAT1, MMRN2, IGFBP4, EEF2, LRP11, ATP5F1B, GPRC5C, ALPI, PLD3, APRT, IL18BP, LAYN, PRNP, EEF1G, C1S, TXN, SLC12A2, GRN, COL18A1, TNFRSF11A, TAF10, PLBD2, SERPINA5, NCAM2, EMILIN2, NCAM1, VPS37B, MAN1C1, RTN4RL2, AMY2B, CALR, RNH1, ESYT3, CRNN, VCAM1, GNG12, RABL6, CTBS, PDIA6, MARCKS, HAVCR2, ADGRL1, SH3BGRL3, CALCA, CDHR5, ROBO4, CST6, CHMP4B, CALU, CILP2, RSL1D1, ACTN4, PSMD11, CDH5, GBA1, PRDX1, HEXB, PGLYRP2, SLC1A5, C11orf52, FGFBP2, DNASE1, DEFB1, COMP, IL1RN, KIRREL1, RARRES1, AFDN, VSIG4, LCAT, ATRN, BPNT1, VTA1, CD74, EFNB2, TCN2, OLR1, TSG101, HEBP2, FGL2, FTL, DDX20, CPN2, MDH1, COL14A1, SUPT5H, FBLN5, CASP7, IGFBP7, SUMO1, PRH1, ACVR1B, EIF6, SERPINA7, ACY1, BOLA2, RPS12, HIGD2A, AKR1C3, RETN, ITGA7, AMBP, PGLYRP1, NAP1L4, GORASP2, GM2A, GGACT, LMNA, CPM, MXRA8, PDCD6IP, SLC12A3, HSP90B1, ACIN1, AOC1, CLIC1, MSLN, PGRMC1, PSMG3, KREMEN1, IGF2R, ACTR3, ANG, CRYZ, NHERF1, CDH16, CPE, OGN, CLNS1A, BMPR2, GOLIM4, PARK7, ATP6V1E1, CD58, PPIB, DYNC1LI1, HNRNPM, BHMT, PPIC, CDH6, PEBP4, FAM174A, HPD, CD27, SLC28A1, LSAMP, UQCC4, SKP1, TTR, CTSH, IGFBP6, ITIH1, ADAM8, TTN, COL1A2, CACNA2D1, HRC, DLK1, RAC1, BAG6, COL12A1, HEG1, DNPH1, FCN2, SERPIND1, APPL1, H1-3, GUCA2B, VWF, MYH14, LAMTOR5, S100A8, TINAG, SPTBN1, ISLR, PABPC1, MARCKSL1, INF2, EPHB4, RNASE1, NUCLEOLIN, MIX23, ATAD2, NEO1, VTN, COL1A1, CLMP, HAAO, ANXA11, PIP, PRUNE2, EPS8L1, CNNM3, DCN, CYB5A, DEK, CSRP1, BAX, FKBP4, LETM1, CXCR2, TRHDE, CRYM, AQP1, TMSB10, ACO2, LAMA5, CD44, ARSB, RTN3, ENPP4
